Paper: PMC9215720
Source: Rummagene, which extracts columns of genes from supplementary tables. Genes are given as human symbols even where the study used another organism, and not in the table's order.

Column: Table1.XLSX-Supp_Table1_160_AD_genes-Summary_of_160_known_genes_for_thoracic_aortic_aneurysm
Caption: Click here for additional data file
Genes (19): C12orf57, ADA2, ARF1, BGN, BAZ1B, B3GAT3, ALDH18A1, ADAR, ABCC6, ANGPTL6, CC2D2A, BRAF, CHD7, ACTA2, CHRNG, BCR, ARFGEF2, CAVIN1, ATP7A

Column: Table1.XLSX-Supp_Table1_160_AD_genes-Unnamed_2
Caption: Click here for additional data file
Genes (18): PEX12, NOTCH1, NOD2, PKP2, NKX2-5, NEDD4L, PAM16, PCNT, PBX1, MYH11, PIGN, PIGY, OFD1, MYLK, NSMCE2, NPPA, PKD1, MYPN

Column: Table1.XLSX-Supp_Table1_160_AD_genes-Unnamed_4
Caption: Click here for additional data file
Genes (20): GAA, IL12B, GABRD, IFIH1, FLNA, GGCX, HLA-B, FLNB, KANSL1, FMR1, GATA5, KCNAB2, FOXE3, GTF2I, GMPPB, HGD, FBN2, GANAB, GTF2IRD1, KCNH1

Column: Table1.XLSX-Supp_Table1_160_AD_genes-Unnamed_6
Caption: Click here for additional data file
Genes (20): TGFBR1, TGFBR3, STAT1, TBL2, SOX10, SMAD3, TGFB3, TGFBR2, TGFB2, SLC25A24, SMAD6, TMTC3, SLC2A10, TNXB, TMEM67, STAT3, SMAD4, SKI, TAB2, SEMA3E

Column: Table1.XLSX-Supp_Table1_160_AD_genes-Unnamed_8
Caption: Click here for additional data file
Genes (20): ENPP1, EXT1, COL1A1, CHST3, COL3A1, ENG, CRKL, CYP17A1, CYP11B1, CLIP2, EXT2, COL4A5, ERMARD, ELN, COL5A1, CRB2, EPHB4, COL5A2, COL4A1, EFEMP2

Column: Table1.XLSX-Supp_Table1_160_AD_genes-Unnamed_10
Caption: Click here for additional data file
Genes (20): PLOD1, PLOD3, PRKAR1A, RIN2, PRKG1, RNASEH2C, RNASEH2A, PTPN11, RAF1, PTEN, PRDM16, RNASEH2B, RPGRIP1L, PRKCSH, RFC2, RERE, RYR2, POR, SALL4, PTPN22

Column: Table1.XLSX-Supp_Table1_160_AD_genes-Unnamed_12
Caption: Click here for additional data file
Genes (18): MLX, MNX1, FBLN5, LOX, MAP1B, FBN1, MAPK1, MARS2, LTBP4, MED12, LMNA, LIMK1, FARSB, MT-CO1, LRP5, MAT2A, MKS1, MFAP5

Column: Table1.XLSX-Supp_Table1_160_AD_genes-Unnamed_14
Caption: Click here for additional data file
Genes (17): WDR19, SAMHD1, SEC63, TREX1, TPM3, ZMPSTE24, MT-CO2, TSC2, MT-ND5, TPM2, SEC61A1, MT-ND4, MT-ND6, TSC1, MT-CO3, MT-ND1, UBR1
